Paper: PMC6306238
Gene lists read by software from the paper's tables and supplementary files (Rummagene). Names were converted to human gene symbols, whatever the organism studied; row order is not kept.

Column: pone.0209336.s002.xlsx-Sheet3-Gene
Caption: in mammals, it is possible to generally categorise each class as detoxification- or biosynthesis-type (**S2 Table**)  Classifications of each GST class as generally detoxification or biosynthesis-type from literature survey.(XLSX)  Click here for additional data file
Genes (11): GSTT1, GSTM3, GSTA1, GSTA4, GSTM2, GSTO2, GSTA3, GSTP1, GSTM1, GSTA2, GSTO1
